Gene lists read by software from the paper's tables and supplementary files (Rummagene). Names were converted to human gene symbols, whatever the organism studied; row order is not kept.

Genes (10): MAPK1, CDK4, IL6, MAPK3, MDM2, EGFR, SRC, AR, PTGS2, AKT1
Column: 41598_2025_Article_18200.nxml-Table_3-Gene_Name

Paper: PMC12494972
